Gene lists read by software from the paper's tables and supplementary files (Rummagene). Names were converted to human gene symbols, whatever the organism studied; row order is not kept.

Genes (10): SNRNP27, CYP19A1, FAR2, MIER3, SETBP1, BCAT1, ALCAM, SYT14, LMX1B, ESR1
Column: 41598_2019_53654_MOESM1_ESM.xlsx-Supp_Table_4-Unnamed_3
Caption: the mainland (Hondo) cluster and the Ryuukyu (southern island of Japan) cluster39 (Supplementary Fig. **1**)  Supp Table 1, Supp Table 2, Supp Table 3, Supp Table 4, Supp Table 5, Supp Table 6

Genes (36): CLIC4, SIRT6, FRMD4A, SIRT4, EPB41L2, DBH, FRMD5, FRMD3, SIRT2, FRMD6, HDAC1, GNGT1, SIRT1, SIRT5, EPB41L3, PPP1R1B, CLIC6, EPB41, CLIC5, COMTD1, COMT, GNAZ, EPB41L1, EPB41L5, EPB41L4A, EPB41L4B, FRMD1, PPP1CC, GNG11, CLIC3, SIRT7, PPP1CB, CLIC1, HDAC10, MYLIP, SIRT3
Column: 41598_2019_53654_MOESM1_ESM.xlsx-Supp_Table_5-Unnamed_2
Caption: the mainland (Hondo) cluster and the Ryuukyu (southern island of Japan) cluster39 (Supplementary Fig. **1**)  Supp Table 1, Supp Table 2, Supp Table 3, Supp Table 4, Supp Table 5, Supp Table 6

Paper: PMC6874604
